Gene lists read by software from the paper's tables and supplementary files (Rummagene). Names were converted to human gene symbols, whatever the organism studied; row order is not kept.

Genes (797): RPL19 CLASP1 RAB24 SPRY1 EEF1B2 RABEPK IFI44 IL18 PLA2G4A DISC1 PRMT2 MVB12B RPS20 MXD4 RPL22 CD8A RPL7A AASS RAB7A FUS COTL1 STK10 CALCRL PDCD4 KLHL5 FOLR2 AOPEP RPL35 SIPA1L3 XPR1 CD4 TCF12 CPOX UBE2R2 BRD9 ATP5MJ RASGEF1C ANKRD11 EBI3 BIN2 DTD1 FAM133B MBD2 FARS2 RASSF3 RPS29 IRF1 MAML3 IER2 QKI HS3ST1 FBXW7 CLEC12A RPL14 RTN1 TMEM106C TMEM35B WIPF1 RAMP1 SNRNP70 SMCHD1 MBOAT7 GAS6 RESF1 CTSC FMNL2 MPEG1 MYO1E AIM2 XYLT1 ATP5MC2 NCOA3 LARP4B INSYN2B SMIM35 CHCHD7 CCNG2 SEC14L1 WDR74 SCCPDH STK24 ARMH3 RBFOX2 DNAJB1 EHD4 PDCD1LG2 HSPA8 HSPA5 IFI6 ELL2 BIN1 H1-3 MFSD1 RNFT1 VAMP5 CD59 MS4A7 CD69 TPT1 RPS25 GNG7 FNDC3B RPS12 RPL17 LRRFIP1 SRSF11 BASP1 SCIN LYL1 WWOX C1QC OXSR1 MNDA RAP1GAP2 UBA52 SLC39A8 VWF EEF2 RPS28 ZFP36L1 UBASH3B RPL27A TIPARP HSPA1A BCAP29 P4HA1 NFKBID IFI30 SNX29 PLCL1 PRKCA YPEL3 LRRC8C LPAR6 PLXNA2 SEPTIN6 SCAMP2 UQCRH RTTN ARF5 FGD4 ERMAP CHST11 LENG8 NIBAN1 HPS3 SREBF2 IQCN RPL6 DUSP10 MAPKAPK2 CITED2 HMOX1 RAB3IL1 RBM41 UBE2E2 FCGR1A HACD1 CDH23 NDUFS2 TBC1D9 PLAT FBXO34 PKDCC NAGA ARRB1 HMGA2 CD52 SON SFMBT2 PPP1R35 ABI1 ZNF618 PIP4K2A SSH1 RPS10 CTSL LOXL3 PIK3AP1 PSAP STRBP PCOLCE2 RPL37 SSBP2 FTL C2CD5 RPL7 PNN KTN1 RIN3 TCF7L2 CPEB3 ZNF710 CACNB4 APOC1 FAM107B YWHAZ TRIM24 VAMP8 IRF9 TMED5 EXOC4 KIF13B PPARD RPS5 PTPN9 GAB1 CD14 PTPRJ RPS9 GNB1 TAOK3 RPL26 ADIPOR2 NUP98 CASP5 NEDD9 SOX4 SYNDIG1 ZNF804A CALR SOD2 ACTR2 RALY DENND1A PTMA SERPINB9 B2M LRRC27 SIK3 TIPE3 RPS3 ATP1B3 CTTNBP2 NACA BRK1 SLC39A11 PSTPIP2 EPS15 USP36 RPL18 SAMTOR OXR1 KLF2 TSEN54 MSMO1 CEP68 SEC62 SKI SERPINF1 SDK1 GPHN PRKCB FAR1 RPL35A SELENOW ABCC4 PREX1 PI4K2A SAT1 RAB11FIP5 GCNT2 ANKS1A SRGN MZT2B CAP1 RPL38 USP9X RPL9 JARID2 TOMM20 FLI1 PPP3CA SRSF5 PECAM1 APOE PLCG2 KCNK13 MSI2 GATAD2B LDLR ETV6 RPL15 RPL36 H2BC11 TREM2 SSH2 AZIN2 CEPT1 KLF12 INPP4A RBM47 NSA2 ATG7 CKB AMOTL1 RNF149 PIK3IP1 RPS19 CCND1 CYTH1 ITGB5 FRRS1L IGF1 CTSF CMKLR1 NAP1L4 IFI44L HK2 COMT KCNQ3 FAM89A IMMP2L CMYA5 ABHD12 POLD3 TBC1D22A NFKB1 ACTR3 LYN PCED1B TMOD3 AGO2 CUX1 DST SYNJ1 ARL15 RGS10 HIVEP1 SSR2 STX11 ATP1A1 LPCAT2 GRB2 TSC22D2 CCL5 KIAA0232 SMYD3 KCNIP1 ADGRE5 RPL41 FSCN1 TUBA1B NME2 TAF1D RPL36AL LARP1B NAV2 NKTR SLC37A2 DENND4A LYST RPL30 SEC31A ARID2 MERTK LYVE1 IL7R ADAM28 IFNAR2 SLCO2B1 CSGALNACT1 STAC3 CALCR HCK RPL24 LAT2 RAP1B NRP1 ITGAL FDPS WDR83OS JDP2 CARD19 AZIN1 HSP90B1 RAPGEF2 RAB10 RAB8B TOP1 SUSD6 SLC38A2 TNRC18 PTS SNTG2 MAPRE2 RARRES2 RNGTT TANGO6 AUTS2 CX3CR1 VTI1A KIF16B P2RY13 ZNF385D JAK1 RNASE6 ARL6IP4 RPS21 SH2B3 CD72 NUFIP2 RPL34 ITGAX SCN1B RPSA PICALM GABRA3 TRIM22 MARCKS RPL11 PNISR BCAR3 PPP1CB NFKBIZ EXT1 ERLEC1 AKT3 OSBPL11 TOMM7 GNA15 BTBD9 TIAM1 TPD52 SLC43A2 ARGLU1 ITFG1 JUND FYB1 C1QA SPPL3 HSPH1 REEP3 CIMAP1B RGL1 ABHD2 ELOVL5 SESN3 PLAC8 SPEN CLDND1 DENND3 H2AC6 PACSIN2 TBC1D1 LUC7L3 H2AJ EDA ARHGAP32 AIG1 SLC11A1 GMFB ZC3HAV1 RPL32 ITM2B ANKRD44 KLF6 DNAJB6 DYRK1A RPL23 NASP SALL1 MSR1 BCL2L1 ASTN1 RPL12 HMGN3 GNAQ ULK2 N4BP2L2 TET3 RERE EFCC1 NFATC2 FRMD4B PRKCH GSK3B SIK1 MTSS1 PHLPP1 ATP2A2 FUT8 MAGED2 ARHGAP26 ZNF516 IPCEF1 ZDHHC14 MAP2K2 ELMO1 RNASET2 HNRNPC KIF1B RNPC3 FAU YBX1 FARP2 ARID5B PANX1 UBE2G1 TSPAN7 BLOC1S6 SRGAP2 PTP4A2 SMDT1 CFAP92 TLN1 HERC4 MFGE8 SGCB CTNNA1 YPEL5 STX7 BCL2L11 HIF1A WDR47 RPL10 TTC14 POLG2 SNX22 SLC2A13 CEBPD TLR4 TGFBR1 PFDN5 DRAM2 MT2A ITGB2 NUMA1 TSC22D3 GIMAP1 BAZ1A MIDN SHTN1 PLD5 SH3RF1 FOXN2 PELI2 RFX3 DOCK2 NME3 MPC2 DENND11 CERS6 RUBCNL TEX14 PTK2B SQLE PLAG1 MINK1 UTRN SNX2 RPA2 TNFSF13 GIMAP7 FDFT1 KCNQ1 KDM4C RPS4Y1 ADAP2 PFN1 RAPGEF1 CCL3 ABHD18 GUCY1A1 CD37 PITPNA RECK PLA2R1 BAX PER1 MPST RYBP NCF1 RPS13 OSBPL8 HNRNPU DLG1 VPS13B FCHO2 SUSD4 DAB2 NFKBIA FAM149A RPL21 EGFL6 RPS7 TMEM71 SP110 TUT7 TNFRSF21 SH3RF3 ZFAND3 TMED3 CPED1 MX1 PRKCE STAB1 CREG1 RBPMS VMO1 RPLP0 AIF1 MGAT5 RPS18 TLR1 EIF4G2 ABR CACNA1A SLC36A4 STAG1 FOXP1 GALM RPL28 BRD4 BRI3 SOCS5 LPL TBL1X VCL HERC1 TLR2 PLD3 RPL27 POLR2A DUSP1 RPL37A RRP1 GMDS PRIMPOL ERV3-1 CASP7 RPL13A RPS27 HPCAL1 PDPN HHEX FUOM PDE4B CAPZB NCOA2 IFNGR1 RPL3 MSN BOD1L1 BHLHE41 NAV3 RPS4X CYRIA CYFIP1 NRP2 PPP1R10 SLC25A25 SPAG9 COPS9 ITPK1 SLC2A11 SAT2 CD80 RBPJ RPS16 SMG7 PABPC1 TRAF3 IFI27L2 BST2 CD46 HMGCS1 CTSZ EPN2 STK17B CCL4L1 KDM6A RPS15A SLC25A37 ITGA9 MVB12A ADORA2B QTMAN BCL2 SCPEP1 LAPTM4B RAB20 TRIO MCF2L C1QB MDGA2 ETF1 PMEPA1 FOXO3 PALD1 SYT6 KLF13 ACSL3 RPL23A B4GALT1 CARMIL1 VPS26A EEF1G GNS CD53 RNF144B ABCC1 RANBP9 PLXNC1 COMMD6 LPP RSRP1 MAP3K13 PRDM2 RPS23 ZSWIM6 LRP11 CD55 NDEL1 DIAPH1 ERICH1 ATP6V0B CABLES1 RGS1 CMIP ZRANB2 PDIA3 PTPRE SPRED2 RNF24 BCO2 CYSLTR1 ETS2 CD300A VSIG4 BATF3 RPS2 ARID1B INSIG1 IFI16 CD48 NAMPT GIMAP4 SMURF1 STX6 MRC1 ZNF407 CASS4 CRY2 RPS15 TG ZSWIM4 SNX10 IDH1 AKAP13 GRHL1 KMT2C JTB MEF2C PDK4 ARHGAP24 ENPEP YWHAG SLC1A3 PRP4K KANSL3 ASTN2 RGS2 FAM53B SCMH1 SGMS1 GRK3 BAIAP2 EIF2AK2 PDE4D RREB1 PNRC1 EIF1 SND1 CPEB2 TANC1 JUN ATP2B1 CRY1 ADGRG5 SUCO CHMP4A LOXHD1 GADD45B SLC7A8 ELAVL4 NCF4 TMEM176A SIPA1L1 CNFN NOTCH2 ANKH BTG2 NMRAL1 ROR2 DAP TMCC1
Column: ppat.1012168.s007.xlsx-SIV-_in_inf_vs_contrl_animals-Unnamed_0; ppat.1012168.s007.xlsx-SIV-_in_inf_vs_contrl_animals-gene

Genes (674): TEX14 RPS4Y1 TBC1D22A PRP4K SLC25A37 SLC11A1 TNFSF13 RBM47 SNTG2 KLF2 LUC7L3 MX1 BRD9 MSR1 SLC1A3 FARS2 ARHGAP26 APPL2 CARD19 TSC22D3 VPS26A SNX22 LAMTOR4 TLR4 HSPA8 RNASE6 RPS15A SPRY1 RPL6 OLFML3 JUNB IDH1 EDA SYNDIG1 WDR74 ZFHX3 IRF9 ITGA9 SPRED2 KCNIP1 ENPEP JAM3 BASP1 EEF1D MLXIP SNX29 BAX ARPC1B LRP11 CALR RTN1 RPL32 EXOC1 PIK3R1 LYL1 RPL11 SH3RF1 TSC22D2 MSN RPS5 HS3ST1 RPL28 RPL15 LST1 BHLHE41 SYNGR2 KIF16B ANKRD11 RTTN KLF6 JAK1 TAF1D TANC1 EGFL6 PRIMPOL PDPN H1-3 MEF2A QTMAN LOXL3 ODC1 SLC2A11 ELL2 ARL15 POLG2 RPLP2 NUMA1 LPL RPS12 ERV3-1 ZNF385D RPS19 PPP1R35 MFGE8 CYFIP1 SNX18 ASTN1 TREM2 GUCY1A1 VWF RPS20 SCMH1 ABR PNN P2RY13 FAM89A RPL35A ABHD12 RREB1 MCF2L B4GALT1 SSH2 SREBF2 AOPEP SP140L FARP2 SDK1 BCAR3 DENND4A CACNB4 BST2 NCK2 OXR1 RPS26 DISC1 SSB FAM53B TLR2 EXOC4 SAT1 CD300A CEP68 EHD4 SGMS1 IFI6 ARHGAP35 NEDD4L SND1 SRGN SLC37A2 FAM107B RPS16 SLC7A8 MSI2 CD83 FHIT SRSF5 IFI44L NAV2 PDCD1LG2 AIM2 TNFRSF21 LRRC27 CPOX SEC62 DTD1 DNAJB6 RAB1A SH3RF3 CLDND1 TPD52 ARL6IP4 ATP1B3 PLCL1 SQLE SH3PXD2A UBA52 SLC2A13 GNA13 CC2D2B CERS6 RBM25 RPS7 PITPNA CX3CR1 RPS24 CMKLR1 UBXN1 RPL19 HK2 DUSP16 MGAT5 RPL17 COMMD6 DRAM2 OSBPL11 PLD3 RPL23 GNS NFATC2 DENND1A ABL1 ETS2 BAIAP2 RPS11 RPL10A CD46 CD48 RPS2 H2AC6 MRC1 POLD3 PICALM ERLEC1 FTL ITFG1 RAPGEF1 RPL37A SAMTOR NAGK FSCN1 CD163 SP110 NUFIP2 NSA2 RASGEF1C RYBP RPL13 SERPINF1 NIBAN1 CPEB3 PLEKHG1 SOCS6 CALCRL SON TSEN54 SCN1B PABPC1 ATP2C1 RPL24 CEPT1 RPLP0 LHFPL2 CD52 TRAF3 DDX46 OAZ1 STX11 RPL18 MAN1C1 SUPT3H ATP5F1E RPS27 KCNQ1 RPL35 SUSD4 ADAP2 MAGED2 IFNGR1 ZRANB1 ITPR2 FNDC3B DOCK2 WDSUB1 RPS21 APOE GMFB FLI1 YWHAZ LYVE1 ZFP36 PSAP STAG1 TNF AZIN2 RPS10 ZNF804A DAB2 MVB12B ITGB5 ADGRG5 RFX3 TRAK1 BLNK FDFT1 SLC25A25 TBC1D12 PTPRJ MZT2B CAMK1D LPP FOLR2 FCGR1A CD80 MPEG1 CLEC5A BCO2 HMOX1 RANBP9 RPL41 CPEB2 PDE4D BRI3 RPL7 ATF3 ACTG1 UBE2E2 CITED2 FMNL2 RPL13A RPS29 ELOVL5 PREX1 ANKRD44 GSK3B JUND MYO1E GRHL1 TMED5 SCIN MAML3 RSRP1 ALDH2 H2BC11 PPP1R10 GNAQ MAP3K5 DST SMDT1 STK17B C1QC TET3 DAP ZSWIM6 SCAMP2 GATAD2B SORL1 HNRNPC MDGA2 ZDHHC14 AKAP13 MAP4K4 NMRAL1 IFI44 RERE ADGRE5 SIK3 ZNF532 USP9X KIF13B TFDP2 PRDM2 PRKN ATP2A2 CFAP92 EEF1G PAG1 GABRA3 FAM133B TRIO RPL38 RPS14 RPSA RPL23A RPL37 ZNF710 CARMIL1 RARRES2 CUX1 RPL3 CD55 LPAR6 ITM2B BIN1 RPL27A RPL9 OLR1 SFMBT2 NME2 ARHGAP15 CCL4L1 PDK4 ARHGAP24 RPS4X HACD1 RAMP1 RGL1 DUSP1 GNG7 ULK2 TG TMCC1 ABI1 MVB12A ADAM28 PLCG2 ARRB1 CLEC12A BMP2K RPS28 PTPRE RPL12 JTB CNFN AUTS2 RAB11FIP5 PPARD MNDA BOD1L1 NRP1 IL18 RPS18 RPL34 CCND1 SNX2 NFIA IFI27L2 PALD1 N4BP2L2 PEAK1 BNC2 HSP90B1 IGF1 CHST11 ASTN2 CCM2 KTN1 TGFBR1 RPL26 SMYD3 RNASET2 P3H2 JDP2 CCNH TMCC3 DYRK1A PFDN5 ETV5 BCL2L1 TRIM22 GNB1 CABLES1 QKI CRIM1 GIMAP4 RNF138 RPS23 PMAIP1 RNFT1 P4HA1 WDR47 DENND3 IPCEF1 RPS9 CYSLTR1 FAM149A CD14 ELMO1 DNM3 RAB20 RPL22 RPLP1 COPS9 SYT6 MYL6 HPS3 TPCN1 NCOA2 CTSC REEP3 CLASP1 ABHD18 BTG1 TIPARP ATP5MJ ARGLU1 MAP2K2 HERC4 UBASH3B ADORA2B ZNF407 RACK1 HSPH1 RAPGEF2 VSIG4 ANKH EMP3 CD47 PER1 LIPA INPP4B PPIG WWOX RPS17 PHLPP1 RBPMS CDC42SE2 SLC39A11 MINK1 GMFG NFKBID HSPA5 MBOAT7 TRIM24 TOMM7 RPL36 ELAVL4 NRP2 RPL7A EFCC1 HIF1A CRY1 FAU DEPTOR TNRC18 CTTNBP2 ZSWIM4 HMGA2 DUSP10 NASP ZRANB2 WHRN CSGALNACT1 SKI RPL14 CD69 DDX3X IMMP2L STX7 PLD5 ARID1B GPHN GIMAP7 MYDGF PKDCC GALM EGR3 AMOTL1 ATP6V0B GNB4 LPIN2 WDR83OS B2M DNAJA1 SOCS5 RPL36AL TMSB4X CMIP SELENOW RPL27 CTSF ZFP36L1 PCOLCE2 AXL NEDD9 RPS13 EXT1 LDLR PLXNA2 RIN2 RPS6KA5 SMIM35 STAB1 BCL2 SP100 XPR1 RGS1 TMF1 EIF3K VMO1 ETF1 KCNQ3 ETV6 TBC1D9 RAB24 EPS15 LDLRAD4 GADD45B H2AJ SMURF1 FRRS1L PRMT2 LPCAT2 MAPRE2 RPS15 SLCO2B1 CTSZ JARID2 EPN2 HCLS1 KIF1B DDX3Y CALCR NCF4 LRRC8C SSBP2 ZFAND3 RGS10 SRGAP2 SLC8A1 TIAM1 FGD4 PNISR RPL30 RAD51B C2CD5 KANSL3 FOXO3 CKLF FRMD4B SRSF11 SLC38A2 POU2F2 AASS GAS6 DNAJB1 PIK3AP1 RPS3 BRK1 MTSS1 IQCN ABCC4 RPL21 XYLT1 SLC43A2 DENND11 TSPO TPT1 CACNA1A PACSIN2 ATP1A1 RAB3IL1 GAS7 SLC36A4 IFI16 PDIA3 RPL10 INSYN2B BLOC1S6 KCNK13 RBM41 ROR2 TUT7 ANKS1A EIF1 EEF1B2 UXS1 PANX1 CD37 TOP1 MS4A7 BEST1 YPEL3 PI4K2A PARD3 FBXW7 RPS25 TSPAN7 CAPZB SAT2 HINT1 SSR2 NME3 NACA CTNNA1 TOMM20 CASS4 SFXN5 RPS8 PRKCA MFSD1 RABEPK SUSD6 RNASEK PRKCH MXD4 POLR2A RPL8 SH3BGRL MERTK HSPA1A UQCRH TBC1D1 SSH1
Column: ppat.1012168.s008.xlsx-Micro0-gene

Genes (425): CD4 PDIA4 LILRA4 PDE4D RPS28 RPL3 AIF1 GNAQ TSC22D2 RPS21 GUCY1A1 RAPGEF1 NAV2 TANC1 RHOB MSR1 PNISR RPS5 RPS7 RPS19 RACK1 TOMM7 FTH1 RAB3IL1 PTMA HS3ST4 RPL19 IFI44L RBM41 RABEPK C3 BAX EPS15 RPS29 MTSS1 ETS2 RPL21 ZNF804A NMRAL1 PALD1 IDH1 MINK1 TUT7 RPS4X RPL37 MCF2L PTPRJ CACNA1A MYO1E RPL24 FRRS1L AIM2 AZIN2 COMMD6 HSP90B1 SELPLG PPT1 OLFML3 NACA ST3GAL6 NRP2 RPS10 DENND11 ODC1 SLC11A1 LPP TBC1D9 RPL37A LUC7L3 TRIM24 BCL2 RPL17 IGF1 DAB2 ABHD12 GALM KLF2 POU2F2 QKI KCNK13 TEX14 RPL23 GNS CALCR BCAR3 PNN H2AC6 SMIM35 RTN1 HMOX1 DNAJB1 RAMP1 PI4K2A PIK3IP1 DRAM2 ZFP36L1 IL18 CD48 PANX1 RASGEF1C HSPA8 PSAP HPS3 FRMD4B NKTR PLD3 SRSF11 ABR RPL15 ZNF710 CD8A CASS4 PITPNA EPN2 RPS23 LST1 FLI1 PRKCH SH3RF1 SLCO2B1 YWHAZ SNTG2 PKDCC CCND1 PLA2R1 RPL38 VSIG4 LPL CCL5 PRMT2 SH3RF3 GNA15 FOS ATF3 MPEG1 RARRES2 SLC2A13 CFAP92 DYRK1A LPCAT2 BASP1 SYNDIG1 PIK3AP1 RPS12 ADGRG5 CSGALNACT1 DEPTOR TOP1 RPS2 AUTS2 RPS15 CAP1 SMDT1 CYSLTR1 CCL3 RPS18 H2BC11 RUBCNL RGS10 IPCEF1 RPL41 EFCC1 RPS9 PTPRE LRRC8C TRIM22 PRKCA SDK1 HERC4 LRP11 ABCC4 ROR2 ABHD18 SAT2 ASTN2 ITGA9 MAN2B1 RTTN RPL7A PHLPP1 CALCRL APOC1 NCOA2 TUBA1B CEPT1 HIF1A MERTK CIMAP1B ID2 TAF1D SNX2 RPL14 TLR4 SP110 RAB20 ARHGAP15 RPS13 IFI44 ERV3-1 HS3ST1 SLC25A37 ITM2C RPL27A HAMP GNB4 PAG1 RPL18 PER1 GABARAPL2 ARRB1 CNFN RPL7 RPS4Y1 RPL22 FAU ZSWIM6 PMAIP1 HSPH1 EEF1G SLC38A2 PDK4 CTTNBP2 CMKLR1 RPL10 RPL11 DAP NFKBID HSPA1A AXL RPL35 RNASE6 FAM149A RPL32 PDIA3 ADAP2 SELENOW MAML3 DTD1 JDP2 DHRS7 TGFBR1 RPL36AL VMO1 MFGE8 ZRANB2 SSH1 MAPRE2 SIK3 PDCD1LG2 RPSA GMFB H1-3 KCNIP1 SLC43A2 SCMH1 RPL28 AP1B1 GAPDH PACSIN2 SNX22 CITED2 RPS3 PCOLCE2 CD14 AASS FAM53B DENND4A RPL26 SLC1A3 RPL35A TREM2 NSA2 CDH13 LILRA2 RAB24 BST2 PPP1R10 DENND3 ITGB5 SLC25A4 BAIAP2 ELMO1 P4HA1 ARGLU1 RPS15A YPEL3 CD52 IRF9 PDPN MANF XYLT1 RAB11FIP5 RPL30 PLXNA2 CTSC TMEM231 SFMBT2 GIMAP7 CFL1 CKB SREBF2 EEF1B2 GADD45B SAMTOR NUFIP2 CD37 B2M P2RY13 CMIP LILRA3 TNRC18 ZFP36L2 EXT1 PPIB RPS20 TSPAN7 ARHGAP24 RPS16 KTN1 SLC7A8 CABLES1 CALR FSCN1 PFN1 EGFL6 RREB1 SQLE STAB1 MEF2C BAIAP2L2 TIAM1 SUSD4 MX1 PICALM SERPINF1 STK17B RPLP0 OXR1 APOE SAT1 HSPA5 MXD4 PFDN5 TNFSF13 RPS14 OSBPL11 CST3 RPL12 IFI27L2 NEDD9 ARL15 CLEC5A KIF13B RBM47 SRGAP2 SCIN RPL13A CLDND1 SESN3 PPARD GRHL1 LIPA GNG7 FOLR2 CCL4L1 CTSF NRP1 FKBP5 LTC4S PLD5 SERPINA1 FDPS CYFIP1 LYVE1 MRC1 SLC2A11 CSF1R C2CD5 NAV3 RPS25 POLG2 RPL27 LOXL3 RSRP1 BIN1 CACNB4 IFNGR1 FDFT1 MNDA IFI6 FOXO3 RPL34 KCNQ1 CPOX TNFRSF21 TSEN54 ARHGAP26 HK2 BOD1L1 ZSWIM4 TBC1D22A SRSF5 ANKS1A SSR2 ADAM28 MDGA2 ENPEP H2AJ HMGA2 CLEC12A CAPZB TPD52 VWF HCK BRK1 ELAVL4 SIGLEC14 EBI3 ADORA2B SLC37A2 RBPMS RPS27 CD46 ITFG1 ELOVL5
Column: ppat.1012168.s008.xlsx-Micro1-gene

Genes (2040): ATP5PF SLC39A11 JUNB AAMP NRBF2 LYRM4 RPL28 SP110 TMEM14B C9orf72 EMC6 PLCG2 ERP29 B3GALNT2 KANSL1 MCOLN1 NUDT9 TANC1 LRP10 OTULINL PLCB2 FAM117B RAB11A MGST3 UBE2I PNRC1 ETFB ELOVL1 NAV2 ARPC5 TERF2IP APH1B DLG1 NDUFS2 GPX1 RABAC1 ZNF217 TOMM6 RPS16 H1-3 JAGN1 BCO2 GPX4 SSBP1 DYNC1I2 SLC25A4 COG6 ELAVL1 VMO1 TMIGD3 TIPE3 RPL29 PRR13 IGSF6 SHISA5 KRT10 TNF RPL30 XPA EFCC1 LPAR6 MORF4L2 OSBPL11 SVBP HNRNPA1 SCN1B PNKD VASP CEPT1 RPS19 RPS7 LYL1 PFDN2 PLVAP RPS12 GPATCH11 MAF SLC46A3 ZFHX3 MGAT5 OSBPL8 ARHGDIA CTTNBP2NL CNFN CDKAL1 IFI30 WASHC3 RPL35A RPL22L1 ANKRD17 SELENOK RALBP1 C2CD5 CCDC66 NOP53 RAB5C PACSIN2 LPAR5 MANEA CCT5 XBP1 ALDH2 LPIN2 DRAM2 ATP5F1E DSTN FNDC3A HAVCR2 VKORC1 LRRFIP1 METAP2 GMFB NDUFS6 FBXW7 MCL1 IGBP1 ABCA1 CIAO2A DCTN2 PSMA5 SYNGR2 RPS4X NUPR1 PGK1 VAMP5 PIK3IP1 SLC29A1 FAM89A CFAP299 NUCB1 TNFRSF1A SH3BP1 DHRS7 IFI35 DDIT4 TAOK3 PDIA6 ELOVL5 TMEM14C TMEM128 PRELID1 ZNHIT1 MRPS23 RPL10A SRGN HACD1 LAPTM4A DLST HVCN1 C1QB ATP5MG NCF4 SLC25A3 GUCY1A1 EML4 KRAS IRF5 CNIH4 MFNG RAC1 FXR1 KDM6A GNG10 ZCRB1 RPS10 ERGIC2 FGFR1 ANXA11 MRPL43 ITSN2 WDFY4 CDKN1C PTPMT1 CLTA RTF1 MARCKS UBASH3B TMEM150C SLC43A2 PHF11 SIPA1 TBC1D5 DUSP1 PRKCD RPS9 PHLPP1 ARL5A OAZ1 SCARB2 CARD16 PAPPA SUGT1 TMEM187 DUSP11 ABR ATP5MJ SRRM2 SUPT4H1 DNAJC8 AASS ARL6IP5 ARGLU1 PGLS RPL15 RC3H2 COG5 BCAS2 ANO10 SEPHS2 UQCRH MAZ CD48 MTIF3 DPM3 BTF3L4 EXOSC6 SPINT1 RPS4Y1 MRPS21 MANF SRP14 COMMD10 ZNF414 SLC50A1 IRF8 USP22 CCDC186 EIF4E2 RPS20 EID1 TMEM222 TBC1D9 FTH1 SALL1 NEDD8 RNFT1 CITED2 HACD4 ZC3H6 RPL27 CCND3 EXT1 TBC1D1 LEPROTL1 MYLIP PET100 FDX1 ESRRG NINJ2 RPL9 HMGN1 PSMA2 ATP5F1B FGFR1OP2 PIK3R5 PLPP1 NR4A2 SNRPB2 COPB2 OLFML3 FCHSD2 COX16 SLC25A36 EVI2B RPLP2 TFEC UBE2V2 SNRPD3 MAML3 DBI RBMS3 HMG20A PDCD6 NDUFA2 ARID1B SMDT1 SEM1 MYO1F LPP TIAL1 UBE2W ZNF609 ERLEC1 SLC25A11 TMEM219 CTSD DNAJC19 PSMD8 NDUFAB1 LTC4S SEC61G TRIM38 APLP2 LDLRAD4 CCL4L1 TOP1 CANX PCMTD1 MYC VAV1 ST13 SELENOF SH3BGRL3 DOCK8 VPS35 ADPRM AUP1 ANXA1 MAP3K8 ARL6IP4 MXD4 RPL7A INTS10 CX3CR1 PSMB5 STAC3 PANX1 PDS5A DIAPH2 APPL1 PTOV1 HERC1 ANKRD44 BATF3 RGS19 TSEN54 SDF4 BRD7 UQCC3 SRSF6 JARID2 PRDX5 GTF3A EIF1AX RPF1 UBALD2 RNF114 CKLF POLB FOLR2 CC2D2B TAF10 SPRED1 TIAM1 OTUD1 HSD17B4 LSM7 RAB5A CD52 C2 XYLT1 AP1B1 ITPR2 RNF167 RTRAF RPN1 SNRPD2 MRPL51 TXNDC17 UBB CDC42SE1 LSM2 CTTNBP2 EEF1G TRAPPC1 ARHGAP24 PSMC4 CCNC SMC3 B3GAT3 SLC11A2 RNF146 ARMC10 VEGFB PPP6R3 GOPC RNMT RPS18 LIPA TALDO1 CALM2 ALKBH7 LYST SCPEP1 SSR3 ANKRD11 ZNF766 RSL24D1 PPP1CA C1QTNF3 SYNDIG1 RAB14 TLR9 PLAT GIMAP4 C3AR1 REEP5 UQCRQ HAAO VSIG4 RSRP1 CEBPZ UBE2H RPL41 RNF38 ANGPTL6 ABI2 CTDSPL PLD3 PHF5A BLVRB CGGBP1 PIGF ERF TMEM50B C1QA VAMP3 NDUFB4 ZFP36 FKBP1A SEC61B RASA3 UBA52 FAM111A MS4A7 SNRNP48 RAB18 HERC5 RPL35 GNS ZC3H15 SMYD3 CYC1 CMIP UFL1 RMDN1 FNDC3B CST3 CFAP97 EIF1 MAGED2 PTPRJ BNIP3L LTV1 ZFP36L2 GNAI2 SETD2 JUN N4BP2L1 RPS2 POLR2J RPS17 ATP6AP2 BLOC1S2 RAB24 RPS27L CFLAR QKI URI1 SELENOT NSA2 PRXL2A PSMD13 UNC50 RPL10 ACSS1 MAP2K4 ARL15 GMPR2 NDUFA6 NDUFS8 SDCCAG8 FIBP RNF181 PDCD5 CHTOP RPS19BP1 GIMAP1 IRF3 DRC8 UCHL3 CWF19L2 DDX39B YIF1B TMEM179B LAMP3 INPP5D PDPN CALCOCO2 TJP1 UBC RAPGEF1 DUSP7 EGFL6 MLF1 EIF5A CD58 TXNDC12 CARS1 FBXW11 NDUFV1 TGFBR1 AP2M1 TYROBP HMGN3 PSMD4 ZNF22 P2RY12 SLC31A2 FNTA SMC5 AGA EIF3F CIAO2B ARB2A CNPY3 MRPL33 EPN1 TMBIM6 DENND4A RCOR3 GLUL UTY GATAD2B POC1B CMTM6 JAM3 GNB2 RPL37A FOXO3 RASL10A AASDH EMC3 PPCS SHARPIN ETV6 NMT1 ZNF706 SSR2 PSMB4 CAMLG TRAPPC4 SF3B6 CCT7 ATG5 CALU TMED4 FBXL5 VTI1A PIN1 AIMP1 NDUFB1 NDUFS3 LY86 GTF2A2 MED12L H2BC12 WWOX DIMT1 RBM23 GABARAP RBM47 ST3GAL6 MTHFD2L LAPTM5 MAGEH1 BCL2 RPS14 EEF1D OS9 ENY2 BRD4 RHEB BIRC6 CD163 TRAF3IP3 KLHDC2 MARK3 ARHGAP26 CIRBP TLR4 RPL32 SRSF2 FXYD5 GRAMD1B CCDC117 KCNIP1 SCCPDH CLSTN3 EIF3K BSG CDK2AP1 EIF2AK2 SLFN11 SKIL CD47 ATP5MC2 FIP1L1 REEP3 CCPG1 UBL5 RPLP1 DDIT3 ARHGAP21 FTL CD83 PSMA6 PPIL4 DDX18 RPS23 SEC62 USP15 REPIN1 DR1 PAN3 ADAM28 MCF2L TLR6 ETFBKMT TPT1 NRDC SSB TM6SF1 HABP4 PDCD7 REX1BD ALPK1 FCGR1A GALNS CBX1 PRDX3 NDFIP1 TBL2 TAF12 SIK3 SLC25A5 PSAP MARCKSL1 CCT2 AKIP1 BCAS3 ATP5PD RHOQ CCT6A TMCO1 TSPO AIP ORAI1 NIFK MITD1 ABCC4 PABPC1 GLA IFI44 POLR2E ATP5IF1 TSPAN7 ARRDC3 GMFG LRP11 ZC3H13 NDUFAF3 AP3B1 CD37 CAPG SCIN MRPS26 ATP6V1F SMCHD1 ATP5MK ZFAND4 CD68 KCNQ1 APRT PRDX6 COLGALT1 MYL6 NIPSNAP2 TLR7 MVB12A PXDC1 ATG4B TMED2 FYRD1 NUDT16L1 CCL5 SMIM20 COX6C GABRA3 CELF2 EIF2S2 PCYOX1 WNK1 DBNL LAMTOR1 APOE DTX3L NDUFB9 BAX BUD23 M6PR RPS27 LGMN RNF149 GET1 BRK1 NUDT22 SNF8 RPL38 LRP1 CZIB TAGLN2 FKBP8 TNFSF13B LYN PTPN6 TMBIM1 FUCA2 SH3GLB1 RHBDF2 IL10RA MFSD1 IRF9 TMSB4X ARF1 TMEM176A FKBP3 IDH1 DERL3 SIPA1L1 MAF1 C5AR1 ATP5PO ASNSD1 ABHD12 TPP1 LAMTOR2 NPM1 SINHCAF TOMM5 SGCB RWDD1 RPL27A GIMAP6 ARHGAP29 SIRPB2 EMB GTF2H5 JKAMP HCK GABARAPL2 DDHD1 AP1M1 IFI27L2 PRTFDC1 FAM53B IL18 MID1IP1 STAG1 TOMM7 GHITM HS3ST1 TMX1 CCDC12 ATP5PB ZNF710 NDE1 MYH9 RABGAP1L PYCARD TPI1 GNG7 HSPH1 SAP30L DIAPH1 KMT2C LRPAP1 TREML1 WFS1 RPL37 PSMB9 CALM3 DNTTIP2 RNF5 HMGA2 RGL2 CCNG1 PDLIM5 VEZF1 CXCL16 LILRB1 MPP1 PDRG1 KATNA1 RPS24 SELENOW TATDN1 SWAP70 CHST11 MPHOSPH8 TDG ST6GAL1 FAM162A RSBN1L VPS37A RNF145 MZT2B ROMO1 SLC2A5 GPBAR1 THUMPD2 PRAG1 NFKBIB NPL PA2G4 EIF1B MAP2K2 ELOB GOLGA4 SLC46A1 DYNC1LI1 SFMBT2 ECHS1 RAB34 GSTP1 ACAA2 SAT1 HEATR3 PHF20 MEF2A FAM53C TRIR CHID1 BACE2 CD63 PFDN6 VDAC2 NME2 GSK3B RPS8 CCDC50 GINM1 DDT COPS5 MNDA SUCLG1 RNPS1 CHMP5 BABAM2 OGFRL1 GPAA1 RUNX1 NUP58 ACTG1 SRP9 SRP54 SURF4 ACTB USP46 APOBEC3G CSK MED31 RBM8A TMA7 C1QBP ELMO1 CTSS CTSH S100A11 SLC39A13 ZNF703 FAF1 CHMP2A USP34 P2RY13 MAGOH SLC8A1 CMYA5 MOB1A RARRES2 RPL36 ZDHHC12 PNISR RPSA KIN PSMC5 CTSZ SRSF1 MPC2 MAFG TFAM PPT1 IL10RB ADORA2B IRF2BPL CSNK2A1 KAT6A NEK7 BIRC2 ARPC1A PIK3AP1 CEBPA KCNMB1 SNX11 ALDOA RUBCNL SNX29 SSU72 SENP6 NARS1 RPL39 ATP5F1C RRP1 NDUFB5 RPL36AL PSPH CACYBP NDUFC2 TRIM13 ANGEL2 SLX1A GRN ARHGAP15 FAM114A1 TM2D1 PDCD10 LLPH BTBD9 MGME1 CPOX RAB21 RPL34 SMIM19 TAMALIN GPR34 CENPX PSENEN DYNLL1 SLC18B1 RGS2 PHKG1 MINDY2 KIF13B ABHD16A VAMP2 THYN1 SDK1 LYAR EIF4B CNRIP1 FMN1 PMAIP1 ELOC TLR2 NDUFA7 SERINC3 MSN MAPK1IP1L STAB1 NCOA4 CALCR GSTM5 UHMK1 DHRS9 PANK2 PLD4 AIF1 TERF1 PTS ATOX1 HINT1 TCF7L2 CNBP NUDT8 PLAAT3 YY1 CHCHD7 EIF4A1 CEBPD LYPLAL1 ATRX AKIRIN2 MRPL38 CYFIP1 SLC25A37 USP9X SPCS3 ERMAP LENG1 FBXL17 PRNP PRDM2 FRMD4A PGRMC1 SCAMP2 MEAF6 AKR7A2 MTPN SFT2D1 RPL22 SPRY1 SRSF11 ATP5MF PTMS MGAT1 ZSWIM6 OCIAD1 MYDGF COX5A COX8A SNRPA1 DBNDD2 LSM10 WIPI1 WIPF1 RPL7L1 PLBD1 WLS ZC3H11A DOCK10 CIMAP1B MAML2 DCXR MDH1 CUTA SERPINA1 WBP2 LZIC GRAMD1A NECAP2 BLNK FIS1 ACBD3 TSEN34 ARID2 ATP5MC3 NSMCE3 LCA5 COPS6 FNBP1 COX6B1 IKBIP PDK4 TMEM60 SERTAD3 MYCBP2 FCAR PPP3CA EXOC4 TM9SF2 TMEM86A PPP4R2 PSMB8 EIF4A3 TMEM268 MRPS16 NFATC3 ZNF75A ARHGEF40 NUDC FOXN3 TOR1AIP1 CD300A RPS28 IL6ST RPL23A RPL11 GYPC MACF1 NAA10 MVB12B YPEL3 CCNI RPP25L GNAQ PPIB HIKESHI ZNF428 OSTC RPL24 STUB1 RIPOR2 ANXA7 EPB41 CNPPD1 ABI3 CIRSR TMEM176B PIP4K2A DOCK11 PSME1 KCNQ3 PTBP3 COMT COX14 RCBTB2 ARL6IP6 HNRNPA0 P4HB CLASP1 NR1H2 PRCP TMEM243 KIAA1328 GPANK1 IL7R LST1 LAMTOR5 MSI2 ARL4C NDUFA8 TAL1 SMIM7 PLD5 LEPROT CCDC107 RAN RBIS TMED9 SND1 CASP5 CSTB AOPEP HAGH RPL14 SCAPER LACTB2 FAIM RASGEF1C TKT HM13 PNRC2 KCTD12 SNRPG RPS3 ABCE1 NFKBIA CREM JUND NEDD9 SOD1 GATM SOX4 STXBP2 PARK7 NCBP2 ERGIC3 IFNGR1 POLD4 TMEM158 LACTB GLRX ANAPC11 UPK3A WAS MRFAP1 ARF6 H1-10 RPL3 PRMT1 AIG1 SLC49A4 PTP4A1 DENR CD302 ARL2 ERO1A SORT1 INTU TMED10 CLNS1A CTSA MRPL48 TREM2 PPP1R18 HNRNPC EMC7 ETHE1 RGS10 COMMD6 RELL1 BHLHE41 NDUFV2 CARD19 RCC2 AKR1B1 H2BC11 CD5L ATP6V0D1 PDCD4 SLC75A1 SERINC1 TSPAN31 GATAD1 MINK1 CHORDC1 PPP1CC CWC22 RPL18 NDUFV3 RAB4A ZFP36L1 BCL7C NARS2 RACK1 CLK4 ARL11 CTBS SPEN FGD2 GAS6 CD14 ACTR10 TRAPPC5 C1QC PFDN5 FLI1 RO60 FKBP2 DAD1 TOR1A ARIH1 POLR2L TARDBP RNASE4 SNAPIN GIMAP7 PSMD6 CDKN1B TMEM71 CRBN GKAP1 KDM4C CREBBP PCNP GRK4 R3HDM2 DOK1 SNX1 UQCRC1 SUSD3 TACC1 SMNDC1 PEX7 ERC1 RRBP1 ZFYVE16 KRCC1 TNRC18 CD53 NDUFB7 DYRK2 NDUFB10 HADHB PRKCH COX4I1 KLF6 SMAP2 CCDC47 CEP170 TECR USP24 SUPT3H TSPAN14 AP2S1 CLDND1 RASSF4 HAX1 ITM2C SFXN4 CTDNEP1 PGM3 PEBP1 ITCH PSMG2 NAAA PCBP1 KLHL28 DDOST SRSF5 KRTCAP2 SSH2 RIN2 LMAN1 KLF2 TAOK1 LMO2 FCER1G PRKCB SLC36A4 PSMD7 POFUT4 LARP1B STOM SPRY2 DYRK1A CD86 PAAF1 RGS18 VPS29 PSMB2 WDFY2 KBTBD8 PITPNA ADRM1 AKIRIN1 IFI16 ATP6V0C ERICH1 B2M EMD PACS1 THADA EIF3D RBPMS IMMP2L CHCHD10 IER3IP1 SNX2 STK10 ZNF638 FOS CSF1R NMRAL1 TRAPPC3 RPL8 ZFPM1 SDF2 PLAC8 FBXO11 UBA3 LSM6 CRNKL1 PHPT1 WDR83OS NAA20 TXNIP BUD31 ANXA5 NEU1 CTSF OSBPL9 APMAP COQ7 CEBPB SH2B3 ASH1L LIMD2 CERK ARPC2 DCP2 LRRC25 MRPL34 ENSA CGRRF1 MGST2 RPL19 ORMDL1 PDAP1 MCUB SS18 DNAJB4 TMEM273 H2AJ TMEM131 ESF1 CFL1 PSMB1 AP1S2 ZFAND3 NOL7 NME3 ATG12 SGMS1 TMED7 MRPL23 TMEM175 PEPD ATP5F1A RPL5 NDUFC1 DDX3Y CACNA1A PSMB6 SRP19 ISY1 SORL1 MTCH1 EDF1 ARF5 TMEM231 ARPC3 CORO1B B3GALNT1 ENO1 SARAF SEC11A SLIRP PTPN18 CAND1 ASAH1 FNIP1 TMEM59 TFE3 SON IFI6 PALD1 SYPL1 IER2 PPM1G FAM204A ARPC4 PLEKHO1 SET TCF12 NT5C PSMB7 INPP4A SUMO2 MAP4 NCOA2 DDRGK1 VDAC3 PREX1 PRMT2 ZNF292 ARMCX3 RHOG POU2F2 RSBN1 HSD17B12 TMEM106C EFCAB14 KDELR1 UBE2J1 RERE EMC2 DTD1 MRPL17 MRPS15 VDAC1 ADGRE5 CLN5 EIF3G TEX264 COMMD3 FCHO2 EIF6 SERPINF1 MRPL27 HIVEP3 CD81 TMEM127 PCMT1 DOCK2 CTSB TMEM9B CLSTN1 BST2 YWHAH NSMCE2 FAM149A HNRNPK FRMD4B BAZ2B IFNAR1 PPP1R35 MRPS34 BTK PALLD CALCRL NCF2 TRIO GLIPR1 UBA2 ESD PICALM CCDC59 SLC3A2 ATG4C RFXANK RPS26 ALOX5AP PRKRA NUDT14 FAM133B SCAND1 MRPL14 YIPF5 RBM17 ABHD18 HCST ANAPC5 ANKS1A ARRB1 CEBPG EIF4A2 HS3ST4 CISD2 AIM2 SERBP1 UFM1 RRAGA IER5 LAMP2 HDAC9 MAPRE1 SUMF2 RAP1GAP2 TBCC NUB1 CELF4 EEF2 DYNC1LI2 MRPL57 SSPN SLC24A3 AURKAIP1 SLC39A3 PSMB3 RPS25 OARD1 MIF LHFPL2 UBE2V1 ITM2B MRPL20 PNN SETBP1 INKA1 CHCHD2 CACNB4 RDX TXNL1 SOCS6 RER1 ASTN2 TMEM119 TXNL4A ARHGAP22 RBM41 RPL17 PTPRM NCKAP5 SLC16A8 SAR1B SNX5 SRSF9 CCNDBP1 TMEM50A CAMK2D ZCCHC7 NDUFB11 ISCU PLAG1 HES6 SSR1 COX17 NDUFB6 AUTS2 SSBP4 DSE PSMA3 LSM4 FUCA1 GNG5 LMAN2 BCAP31 EIF3I NUMB PLEKHJ1 TXNDC15 ATP5ME PAIP1 WDPCP ARID1A SYF2 DENND11 ATP6V0B SELENOP ILK LAP3 KDM2A CNPY2 RPS21 LAT2 HACD3 ACAP2 ST6GALNAC3 TCEA1 RAMP1 MYO1E MESD PPP1R12A ARRB2 RNF125 XPC CFAP92 TMEM135 ARL3 RPL23 INPP4B CREG1 RBFOX2 ZYX CBX3 ATP5F1D FAM177A1 OST4 SUSD6 RPLP0 DDAH2 BLOC1S6 PAIP2 ARID4B APCDD1 TMEM165 RNASET2 PRKCA PLA2G15 SLC9A9 HPS5 MFF MTX2 MFN1 SUSD4 MRPL53 CCR1 RNF122 FUS VGLL4 GAPDH PSME2 SLC29A3 PMPCB HADH NFU1 PITPNC1 CASP7 RTTN RPS29 POPDC3 IFI44L UGP2 DDX50 B3GNT5 RAB32 UQCR11 YIPF3 PRDX4 EDEM3 NFKBIE RPS4Y2 TMEM167A SLU7 CHCHD1 SFPQ TMBIM4 MTDH NOC3L SELENOS PTTG1IP FBXL20 ARID4A DNAJC15 ATP6AP1 CAMK1D RAB22A RASAL3 NDUFA11 VAMP8 HPS3 TUT7 STX6 CD59 ADRB1 SNX3 COPS8 EIF3M CLEC4A NOP10 TSC22D3 MAP3K5 CTSC ATG3 RLIM CBLB RPL12 TVP23B IL16 SNRPN DRAP1 RPS13 ZNRF1 RCN2 FOXP1 NDUFB8 TUBB HTRA1 MYL12B CLEC12A ATG7 DPY30 RPL21 TGOLN2 ZSCAN18 HYI EMP3 TIPE2 ABL1 RAD23A XPR1 TM2D3 HNRNPH3 DCTN3 CREBRF NOAZFP S100A4 BNIP2 LSM8 GK H2AZ1 PSMA4 ZRANB2 MTSS1 ATP6V0E1 SSR4 SAP18 CCNG2 EEF1B2 BANF1 TBC1D22A DERA RPRD2 RPL6 ABRAXAS2 RSF1 SNU13 MILR1 MATR3 POLR2K KCNK13 BCAP29 SQSTM1 VPS13C SLC39A7 ERH PARP8 CSNK2B ATP8A1 HTATIP2 CNDP2 YWHAB TNFSF13 RPS15 COPS9 SELPLG CCL3 SNRPE YTHDF2 INSIG2 CFD SESN3 MAN1A1 TXN2 EFHD2 GLB1 CD74 LBR VPS25 DDX5 ITGB5 PRKAR1A HSPE1 TNFAIP3 COPE PRDX1 SLC25A29 SH3RF3 SPCS2 NDUFB2 H2AC20 UBE2E2 POMP VPS13B COX7A1 EEF1A1 GTF2H2 TPD52 SERF2 FPR1 GNB1 NDUFS7 RANBP1 TOMM20 SERP1 MBOAT7 ADORA3 ARF4 MPEG1 NAGK H2AC6 GSTK1 CPEB3 PHF21A EEF1AKMT2 BRI3 CHD7 NDUFS4 LRBA RPS11 MRPL41 LAPTM4B PSMC2 GPN3 SLC39A1 MDGA2 DYNLRB1 HMOX1 TUBA1B MAP3K13 EIF4G3 CDC42 BTG2 IRF2BP2 NDUFA1 PTAFR AKR1A1 PSMD11 WDR70 C1D CCT8 MX1 C3 TMEM35B NGRN SQOR CTSL SSH1 TOR3A TIMM10B RPL7 PLA2G4A ZNF407 HHEX P2RY11 SS18L2 CMTM3 PPP1R14B KDM6B ATRAID RPN2 PRIMPOL IGF1 ARPC1B PRKAG2 EBPL NAA38 EP300 TMEM160 IST1 PLEK MERTK NINJ1 SNX17 ELMOD3 HNRNPH2 ANP32B HSBP1 ADK APPL2 TAF7 HEXB MTCH2 SNW1 SPCS1 SNX22 GASK1B LAMTOR4 RPL13 VAV3 RANBP9 SIGLEC14 CCDC85B MYADM UBE2M RAPGEF2 STK17B NPC2 TAGAP CWC15 MLF2 TMED3 APEX1 D2HGDH PUF60 SRGAP2 RTCB PKM ANKRD13A NR4A1 TRMT112 COX7B SPART RNASEK ATF4 AKAP13 CCT3 SMIM26 CD180 PHIP RPL13A IAH1 DUT TLR1 STRAP IDH2 RAB11FIP2 SASH3 RBX1 DENND1A RRAS DNM2 ECHDC1 RNF7 RGS1 RHOB MLEC CHMP4A SPAG9 ATXN7L3B TSPAN3 UCP2 PTGDR2 TLN2 FRYL DEGS1 APH1A IMP3 PARP9 LCOR COXFA4 TNFSF12 ZFAND5 TRAM1 UBXN1 SPTSSA TRMT10C CMKLR1 NFATC2 EVI2A RCN3 SKI DERL2 VPS28 JTB GPSM3 ERCC1 HSPA5 CAT EIF4H HNRNPR TMEM109 NDUFA13 MPLKIP SIRT1 DYNLT1 TSC22D4 MTHFD2 PSMB10 LMO4 CDH13 KDSR PBRM1 GADD45B IFNGR2 MPST RNASEH2C RTN4 FAU HBP1 CDC50A BTF3 NSMCE1 DNAJC2 SAT2 TNRC6B MED4 HSPA1A HDAC1 ZNHIT6 TRPM8 SMARCE1 DISC1 IL13RA1 COPRS SF3B5 NDUFA3 MRPS31 MICOS10 MOB4 MSL3 TMEM147 LAGE3 RPL26 UNC93B1 HYPK DNASE2 GALNT10 SH3BGRL ANAPC16 PPP3CB TMSB10 CHURC1 HMGCL KLF12 TGS1 MKKS GGA2 NACA LAMP1 PPP4C RFX3 TBC1D14 JAK2 SOWAHD SPTLC1 CUX1 GATD3 WBP4 SNRPB TMEM258 MED10 TAF1D RPAP2 FAM32A DAZAP2 RPS5 NDUFA10 ERV3-1
Column: ppat.1012168.s008.xlsx-Micro3-gene

Genes (436): KTN1 HERC4 TSPAN7 HMGA2 CALR BST2 APOE MFSD1 LILRA4 IFI27L2 RGS1 FOXO3 MAML3 RNASE6 FRMD4B RABEPK PDE4D BAX CAP1 BIN1 FSCN1 SPRY1 HSPH1 SCIN RAB3IL1 COPS9 CCL4L1 HS3ST1 RPL26 SHTN1 DENND11 TIAM1 TLR4 ITGB2 RIN2 KCNQ1 GCNT2 RPS27 ARRB1 CACNB4 CD52 RPS15 RPL32 REEP3 SH3RF1 KLF4 RAB20 OLFML3 LPP IGF1 ETV6 SCCPDH HERC5 RPS16 EEF1B2 LPCAT2 TSC22D3 EFCC1 PDK4 TGFB1 HSP90B1 H1-3 CDH23 PAG1 CST3 PPP1R10 GABRA3 ADORA2B AIF1 CCND1 MX1 ADAM28 TAF1D INTU RAMP1 LUC7L3 SNTG2 STXBP5 MAN2B1 SAT1 ASAH1 CTSF AZIN2 CPOX GAPDH KCNK13 PREX1 DUSP1 SLC25A37 PFDN5 DNAJA1 GOLGA4 RPS18 USP22 ST3GAL6 H2BC11 ELMO1 FOLR2 RPL37A ZFP36L1 SDK1 AASS PFKFB3 IFI6 MDGA2 RPL34 CD14 PITPNA DRAM2 PRKCH LARP1B CD68 IMMP2L TEX14 RBPMS TRIM24 OXR1 SCPEP1 RPS13 NAV2 SPNS3 ZNF804A ARF6 HSPA5 TREML1 MRC1 PSAP MSR1 ABR IRF9 RPS19 MTSS1 PLA2R1 MINK1 TNFSF13B PLD3 MYO1E MNDA JUND RPL28 ASTN2 ZNF710 MVB12B LIPA C3 H2AC6 ZFP36L2 RPS25 CYFIP1 KCNQ3 NACA ABI1 RPSA COMMD6 BASP1 BOD1L1 RPS3 SCMH1 KCNIP1 PNISR SMDT1 B4GALT1 RPL22 RBFOX2 DERA JTB ARHGAP24 EGFL6 SLC43A2 CNFN TSEN54 CSF1R PTPRJ B2M SLC38A2 ZFP36 RPL36AL PKDCC RTTN GNB1 N4BP2L2 RAB11FIP5 SELPLG RALGAPA2 RPL38 CD4 EIF3F ALDH2 ALPK1 PLD5 ELOVL5 XYLT1 IFI27 ITM2C KLF2 RGS10 GIMAP1 KIF13B TRIM22 RPS9 GABARAPL2 HSPA8 HK2 SP140L MANF MERTK UQCRH CTSC MYC ABHD12 PICALM CFL1 PIK3IP1 ARHGAP15 HAMP RPS10 RAPGEF1 ABHD18 RPL41 RPS20 ATP5MJ RUBCNL SLC37A2 PTMA GUCY1A1 ABCC4 CD8A RPS12 CMKLR1 STK17B RPL21 RPS5 PDCD1LG2 PALD1 PPIB CAPZB SERPINF1 DOCK2 GCC2 CLEC12A EPSTI1 RPL13A EIF2AK2 EEF1G CHST11 NSA2 SLC2A13 RBM41 SAT2 CASP7 CEPT1 PLAAT3 OSBPL11 ANXA1 RPS14 RPL11 PDE3B RPL12 DDX60L SSBP2 RPS7 HTRA1 CABLES1 RPL36 RPL9 RPL23 GIMAP4 RPS15A BCAR3 MEF2C IFI44L RPL3 ATP6AP2 CD69 BCL2 RPS4Y1 CEBPD GADD45B CACNA1A NFATC2 DAB2 TACC1 ITGA9 ZRANB2 COG6 CORO1B TGFBR1 P2RY12 CCNG2 RPL27 SSR2 PI4K2A ENPEP SLCO2B1 APOC1 ARGLU1 IFI44 PLCG2 TBC1D22A SUSD4 GNAQ CMYA5 SQSTM1 GNA15 EPS15 SELENOW ZNF618 RPS21 FAM89A RPL19 RASGEF1C PRIMPOL SRSF11 SH3RF3 BAIAP2 RARRES2 RNPC3 OLR1 CD72 VSIG4 SSH1 RPS2 CDH13 SRGAP2 TNFRSF1B RPL7 IL18 CANX TUBB RPL18 MAP2K2 CCL3 TOMM7 TUBA1B RPS26 SLC1A3 CLDND1 CALCRL TNFSF13 MXD4 CD48 PNN IPCEF1 SPP1 HSPA1A FAM149A SLC9A9 NRP1 RPL35 SORL1 STX6 RPL37 RPL7A YPEL3 P2RY13 VMO1 CASS4 TLR2 TOMM20 DNAJB1 SNX29 SAMTOR PDIA3 SYNDIG1 GNG7 TPD52 SPATS2L P4HB SESN3 HMOX1 DDHD1 RPS29 RPL30 ETS2 LOXL3 ERLEC1 TBC1D9 SP110 CHRNA1 HPS3 RPL14 LTC4S RPL27A CMIP CITED2 TANC1 SALL1 RPL15 DDIT4 FDFT1 ARHGAP45 CD46 RBM47 RPL17 FAM53B KLF6 SERPINA1 CFAP92 PPARD HCK ZSWIM6 PTMS TREM2 MCF2L POU2F2 H2AJ SRSF5 PFN1 CIMAP1B GNS RTN1 C2CD5 ENPP2 NEDD9 WASF2 RPS28 OVCA2 ITGB5 LPL TNF CALCR ADGRG5 STAB1 TOP1 PACSIN2 MPEG1 FAU SLC11A1 TBXAS1 IDH1 RPL35A ITPR1 SBF2 BIRC7 ITFG1 SMIM35
Column: ppat.1012168.s008.xlsx-Micro5-gene

Paper: PMC11426456 (part 3 of 4)
